Paper: PMC11043163
Source: Rummagene, which extracts columns of genes from supplementary tables. Genes are given as human symbols even where the study used another organism, and not in the table's order.

Column: 10126_2024_Article_10293.nxml-Table_4-Transcription_factor_name
Genes (20): ASCL1, EHF, ELF3, ETV4, FOXG1, FOXP3, MEIS2, MYOG, NHLH1, NR1I3, OTX1, PBX1, REL, RUNX3, SOX10, STAT3, TBP, TFAP2B, TFAP2C, ZNF317
